Gene lists read by software from the paper's tables and supplementary files (Rummagene). Names were converted to human gene symbols, whatever the organism studied; row order is not kept.

Genes (30): ACKR2, ARHGEF15, ATP5PF, BAG6, C2, C3, C4A, C5, C6, C6orf47, C7, C9, CD80, CENPX, DIO2, DIO3, F2, F3, F5, F7, F8, F9, GPANK1, MAB21L3, NDUFA2, PLEKHM1, PRB3, SEMA4D, TWF1, UBA7
Column: MSB-16-e9495-s009.xlsx-Values-Position
Caption: plasma samples from the control study and detected the plasma level of 630 metabolites (**Table EV7**)  Table EV7  Click here for additional data file

Paper: PMC7184219 (part 3 of 3)
